Paper: PMC12506269
Source: Rummagene, which extracts columns of genes from supplementary tables. Genes are given as human symbols even where the study used another organism, and not in the table's order.

Column: 13046_2025_3543_MOESM3_ESM.xlsx-Sheet1-Unnamed_1
Genes (37): VCP, LDHB, EIF5A, HNRNPDL, ANXA3, CTNNB1, S100A8, RPL5, RPL7A, ATP5F1A, CSTA, RPL27, CCT2, SBSN, RPL38, RPS12, RPL4, ANXA2, PFN1, TALDO1, RPLP0, ALB, KRT2, RPS28, ENO1, RPL6, RPLP2, PKM, HNRNPU, RPL9, ALDOA, PSMA6, NUCLEOLIN, KRT10, RPL7, RPL12, RPS8
